Gene lists read by software from the paper's tables and supplementary files (Rummagene). Names were converted to human gene symbols, whatever the organism studied; row order is not kept.

Genes (514): AARD, ABCA7, ABCD1, ABHD10, ABRA, ACP1, ACSM2B, ACYP1, ADAM33, ADAT1, ADCK2, ADCK5, ADCYAP1, ADGRD2, ADORA2B, AIFM3, AKR1C2, AKT1, ALDH3A1, ALKBH1, AMD1, AMDHD1, AMPD2, ANGPTL6, ANKDD1B, ANKRD13A, ANP32B, APOBEC3A, APOBEC3D, APOL2, AQP8, ARHGAP30, ARMCX5-GPRASP2, ASB6, ATF3, ATOH7, ATP4A, ATXN7L3, B3GAT1, B3GNT5, B4GALT3, BAMBI, BBC3, BCLAF1, BRI3, BSND, BTN2A2, C19orf12, C1QBP, C1orf50, C20orf203, C3AR1, C5orf24, C8orf89, CA4, CALR3, CALY, CAMTA2, CAPN11, CARHSP1, CARS1, CASP1, CATSPERD, CBX7, CCDC157, CCDC163, CCNL1, CCR1, CD151, CD164L2, CD300LD, CD53, CD6, CD8A, CDC50A, CENPE, CEP78, CERS5, CFAP141, CFAP69, CFHR4, CHAF1B, CHCHD7, CHMP5, CHRNA4, CHRNE, CIMIP4, CINP, CLCF1, CLDN18, CLEC12A, CMTM3, CNR2, CNTNAP3, COLGALT1, COMMD6, COX14, CPA3, CREG2, CRKL, CRYM, CSE1L, CSTF1, CTSZ, CWH43, CXCL6, CYB561D2, DAP3, DCTD, DDX21, DEMA1, DGCR6L, DLK1, DMTF1, DNAI2, DNAJB14, DNAJB9, DNMT3L, DOK1, DRC7, DSTN, DTX2, DUOX1, EDN1, EED, EFNA2, EIF2B5, EIF4EBP1, ENO2, ERH, ERV3-1, ERVW-1, ESPL1, EVX2, FAM133B, FANCM, FBXO2, FBXO30, FBXO7, FBXW10B, FGF7, FGF9, FHIP2A, FKBP15, FLAD1, FOLH1, FOSL1, FOXO3B, FSD1, FXYD6, FXYD6-FXYD2, GABRR3, GAREM2, GAS2L1, GCSAML, GHITM, GIMAP7, GJB1, GLIPR1, GNA11, GNB4, GOLGA2, GPER1, GPHRB, GPR18, GPR65, GPR68, GPRC5A, GPRC6A, GPRIN1, GSKIP, GSTM4, GSTO2, GTF2A2, H2BC18, HAGH, HAMP, HCFC2, HCK, HENMT1, HHATL, HMGA1, HNRNPA2B1, HOATZ, HOPX, HROB, HSPA8, HYAL2, IDUA, IFFO1, IGFBP6, IGFN1, IGLL1, IL12A, IL18RAP, IL6, IL7, INPP5E, INS-IGF2, INSL6, IQCF1, ISCU, ISYNA1, ITGA5, KCNJ1, KIF19, KLHL12, KLLN, KLRG1, KPNA6, LACTB2, LBHD2, LBP, LCN10, LDHAL6A, LEFTY2, LGALS9C, LIPE, LLGL2, LMOD1, LMOD2, LONRF2, LPAR6, LRRC30, LTA4H, MAP2K3, MAP3K12, MAPKBP1, MATN1, MBTPS2, MED8, MFSD8, MRPS24, MS4A10, MS4A6A, MSTN, MT1F, MTMR10, MXD3, MYBL1, MYBPH, MYL5, MYOZ2, NANOGNB, NAPA, NBL1, NBPF15, NCBP2L, NCOA4, NDOR1, NDST2, NDUFA5, NEMP2, NFKBIA, NHERF1, NIPAL3, NKX3-1, NLE1, NMS, NOTCH2NLC, NR2C1, NSMCE1, NSUN4, NTN5, NUP85, NXT2, ODF2L, OLFM4, OPN4, OR2AG1, OR52I2, OR56A1, OR5H1, OR6C2, OR7A10, OSBPL2, OTUD7A, OTULIN, OXGR1, P3H3, PADI1, PARP15, PATL1, PATZ1, PAX9, PCDH11X, PCK1, PDCD11, PDE4DIP, PDP1, PEX16, PFKFB4, PGBD2, PGPEP1, PIGR, PIGS, PIK3C2B, PIK3CG, PIP5KL1, PKD1, PKMYT1, PLAAT1, PLD4, PLEKHM2, PM20D1, PMM1, PNCK, PNPLA5, PNPT1, POGLUT1, POLR1A, PON3, POTEF, POU4F2, PPAN-P2RY11, PPIB, PPP1R1B, PRF1, PRKAG3, PRMT9, PRPF38B, PRSS48, PSG6, PSMA5, PSMC3IP, PSMC5, PSPN, PTP4A2, PXMP2, QARS1, QRICH1, R3HDM2, RAI2, RASL11A, RBL2, RBPMS2, REC8, REPS1, RFX5, RGL3, RHD, RIOK1, RIOK2, RNASE2, RNASEL, RNF114, RNF146, RPL26, RPN1, RPS5, RRP8, RSPRY1, RSRP1, RTKN, RUMY2, SAMD10, SARAF, SBK1, SEC11A, SEC14L5, SELENOT, SENP1, SERHL2, SERINC1, SERPINB5, SERPINB9, SERPINF1, SFXN2, SLAMF8, SLC12A2, SLC12A7, SLC15A1, SLC17A9, SLC22A12, SLC24A1, SLC27A1, SLC29A1, SLC38A11, SLC38A3, SLC47A2, SLC5A9, SLC60A1, SLC6A5, SLIRP, SLITRK5, SMCR8, SMIM3, SMYD1, SNRPB2, SNRPD1, SOX8, SPACA3, SPATA19, SPATA2, SPATA45, SPDEF, SPI1, SPRY4, SRPX2, SRRD, SRSF3, SS18L2, STBD1, STK11, STK11IP, STK25, STX1A, SUDS3, SUPT4H1, SUV39H1, SWI5, TAF13, TAGAP, TBC1D10B, TCAF1, TCF24, TCF25, TCHHL1, TCN1, TCP1, TDRKH, TEX29, TFAM, TGFBR1, TGS1, THAP4, THEM6, THEMIS2, THOC5, THRSP, TIPE1, TM9SF4, TMC8, TMED1, TMEM170A, TMEM184C, TMEM213, TMEM231, TMEM255A, TMEM80, TMF1, TMPO, TMPRSS12, TMPRSS3, TMSB15B, TNNT2, TOR3A, TRIL, TTF1, TTK, TUBB4A, TUBD1, TUBGCP4, TUG1, TWIST2, TXNDC16, UBA7, UBE2Q1, UBIAD1, UBN1, UBXN2A, UFD1, UPK1B, UQCR11, UQCRFS1, URB2, VAMP5, VDAC1, VEZF1, VGLL2, VILL, VN1R2, VPS37C, VTN, WARS1, WASHC2A, WASHC4, WDR90, WDR97, WNT8B, WNT9A, XK, XKR5, XKRX, YBX1, YBX3, YPEL5, ZBED4, ZBTB21, ZBTB32, ZBTB7A, ZBTB7B, ZCCHC8, ZFP69B, ZFTA, ZFX, ZMAT5, ZNF112, ZNF134, ZNF197, ZNF280C, ZNF487, ZNF534, ZNF572, ZNF577, ZNF671, ZNF687, ZNF736, ZNF740, ZNF766, ZNF785, ZNF823, ZNF852, ZUP1
Column: CTM2-13-e1437-s001.xlsx-Table_S6-Gene_Name
Caption: performed by outward PCR and Sanger sequencing, and PCR primers were listed in Table **S1**  TABLE S1 Primers for outward PCR and Sanger sequencing of eccDNA with sequences of C20orf203 validated in Figure 4C. TABLE S2 Clinical data of T2DM patients not taking antidaibetic medication for 12 months. TABLE S3 Sequencing criteria of all samples in this study. TABLE S4 EccDNA number, eccDNA per million mappable reads, GC median, and coverage per sample. TABLE S5 Average normalized ratio of plasma eccDNA reads to repeat sequences between pre‐SIIT and post‐SIIT groups. TABLE S6 The 522 differential eccGenes between pre‐ and post‐SIIT groups in Figure 3A. TABLE S7 The 31 eccGenes which uniquely presented in pre‐ and post‐SIIT groups. TABLE S8 List of 135 unique eccDNAs carry exons of genes (Fisher's exact test)  Click here for additional data file

Genes (31): ADCYAP1, ATOH7, ATXN7L3, CALY, CARS1, CCDC163, DNAJB9, HHATL, HSPA8, HYAL2, IGFBP6, LCN10, LEFTY2, LRRC30, MED8, MRPS24, MXD3, POU4F2, PSMC5, RNASE2, RPL26, SOX8, SPATA19, TCHHL1, TMED1, VN1R2, VTN, ZFP69B, ZNF134, ZNF671, ZNF852
Column: CTM2-13-e1437-s001.xlsx-Table_S7-Coding

Genes (129): AAK1, ABCG5, ACTN2, ADAP1, AGO2, AKAP19, ANKRD35, ART3, ASGR1, ATF6, ATP9B, BEGAIN, BRCA2, C20orf203, CALM2, CCDC134, CDKN1B, CDO1, CFAP61, CIAO2A, CIITA, COG6, COX19, CSRP2, DDX23, DHX33, DIPK1B, DLG2, DPP6, EGFR, EIF4G3, ELK4, ENAM, ENTPD5, ESR2, ESRP2, ESRRB, EVX2, FAAP24, FAM220A, FAT1, FBXO42, FEZ1, FKTN, FST, FTO, GP1BB, GRAMD4, GRTP1, H1-3, HAMP, HAUS3, HNRNPD, HRC, IGLL1, IL1RN, ITGB7, ITIH4, KCNQ3, KCTD19, KIAA1614, KIAA1671, KLHDC4, KLHL36, KRT3, LARS2, LDLRAD4, LGMN, LOXL4, LRR1, MC1R, MEI1, MOCS1, MRNIP, MS4A10, NAALADL1, NABP1, NEDD4L, NFRKB, NMT1, NRXN1, NSG1, NUP210, PATL1, PCNX2, PDE4D, PDE5A, PLEKHG4, PNISR, POGK, POLN, PPFIA3, PSAP, PSMF1, RABL6, RAPGEF3, RASL11A, RIMS2, RMDN1, RNASE2, RPS5, SDC2, SELENOT, SEPTIN5, SH2D4B, SH3TC2, SLC23A2, SLC6A2, SLIT1, SMIM10L3, SNX1, SNX14, SPATA22, SQSTM1, SRSF3, SSH2, TADA2B, TMBIM1, TOX2, TRIO, TTLL11, TTN, UGGT2, VILL, VPS37A, XPOT, ZNF280D, ZNF445, ZNF785
Column: CTM2-13-e1437-s001.xlsx-Table_S8-Gene_Name

Paper: PMC10587738
